Source: Rummagene, which extracts columns of genes from supplementary tables. Genes are given as human symbols even where the study used another organism, and not in the table's order.

Genes (21): ALKBH1, ALKBH5, CBLL1, ELAVL1, FMR1, HNRNPA2B1, LRPPRC, METTL14, METTL16, METTL5, PRRC2A, RBM15, RBM15B, TRMT112, WTAP, YTHDC2, YTHDF1, YTHDF2, YTHDF3, ZC3H13, ZCCHC4
Column: main.nxml-Table_1-Type

Genes (15): ALKBH5, FTO, HK2, METTL14, METTL16, METTL3, POU5F1, STRA8, WTAP, YAP1, YTHDC1, YTHDC2, YTHDF1, YTHDF2, YTHDF3
Column: main.nxml-Table_2-m6A_regulator

Genes (7): ALKBH5, FTO, IGF2BP1, IGF2BP2, METTL13, METTL3, YTHDF1
Column: main.nxml-Table_5-Target_gene

Paper: PMC10978549
